Source: Rummagene, which extracts columns of genes from supplementary tables. Genes are given as human symbols even where the study used another organism, and not in the table's order.

Genes (14): EPHA1, EPHA10, EPHA2, EPHA3, EPHA4, EPHA5, EPHA6, EPHA7, EPHA8, EPHB1, EPHB2, EPHB3, EPHB4, EPHB6
Column: 12964_2023_1378_MOESM1_ESM.docx-1-Supplementary_Table_S2_Identifiers_of_EPH_receptors_protein_and_Protein_Data_Bank_3D-structural_entries
Caption: To select the most relevant EPHB**1**  Additional file 1: Fig. S1. Construct designs. Fig. S2. Confirmation of EPHB1 mutants at the transcript level by Sanger sequencing. Fig. S3. Immunoblot analysis of ectopically expressed EPHB1 mutant proteins in DLD-1 CRC cells. Fig. S4. Infographic workflow for compartmentalization assay. Fig. S5. Colorectal cancer DLD-1 cells with wt EPHB1 receptor showed compartmentalization only in co-culture with cells expressing EFNB1. Fig. S6. EPHB1 receptor mutations T117I, G685D and R865W have wild type like response to EFNB1 in compartmentalisation of colorectal cancer cells. Fig. S7. The EPHB1 enhanced compartmentalisation mutants R743W, G821R and R748S do not display increased Y594/604 phosphorylation in presence of EFNB1. Fig. S8. Full immunoblots for all the western blot analysis. Fig. S9. Differential expression and phosphorylation of proteins after EphrinB1-Fc ligand stimulations. Fig. S10. Total protein and phospho-protein profiles of EphrinB1-Fc ligand stimulated wild-type EPHB1 expressing DLD-1 cells. Fig. S11. Differential protein expression and phosphorylation after ligand stimulation of C61Y versus wild-type EPHB1 DLD-1 cells. Fig. S12. Differential protein expression and phosphorylation after ligand stimulation of D762N versus wild-type EPHB1 DLD-1 cells. Fig. S13. Differential protein expression and phosphorylation after ligand stimulation of R351L versus wild-type EPHB1 DLD-1 cells. Fig. S14. Differential protein expression and phosphorylation after ligand stimulation of R743W versus wild-type EPHB1 DLD-1 cells. Fig. S15. Greater differential protein phosphorylation than differential protein expression in ligand stimulated mutants versus wild-type EPH receptor. Table S1. Calculation of customised average functional impact. Table S2. Identifiers of EPH receptors protein and Protein Data Bank 3D-structural entries. Table S3. PCR primers for Sanger sequencing for EPHB1 mutant detection. Table S4. Description of the 33 tumour types used by total amount of patients and EPH receptor mutations. Table S5. Alteration frequencies per Ephrin receptor according to tumour type and ratio of coding non-synonymous mutations per amino acid. Table S6. Ranked 3D-mutation in EPHB1 sorted by average functional impact

Paper: PMC10722860
